Paper: PMC5129438
Source: Rummagene, which extracts columns of genes from supplementary tables. Genes are given as human symbols even where the study used another organism, and not in the table's order.

Column: main.nxml--Gene
Caption: the additional sixteen assays was evaluated. Data from these assays are presented in Appendix **Table A2**  Sixteen cancer-based assays evaluated, in addition to the EGFR L858R and T790M assays, following the approach described herein. The best empirical LoD was calculated for using the number of wild-type DNA molecules evaluatedEGFRBRAFPIK3CAALKKRASHER2GNASTP53
Genes (7): ALK, BRAF, EGFR, GNAS, KRAS, PIK3CA, TP53
